Source: Rummagene, which extracts columns of genes from supplementary tables. Genes are given as human symbols even where the study used another organism, and not in the table's order.

Genes (23): IL10RB SCGB1A1 HAS2 IFNLR1 HOPX MUC5AC SFTPD DHX58 SFTPA1 MUC2 SFTPC NAPSA SF3A3 ABCA3 TP63 PGC FURIN MUC13 AQP5 ACE2 CC2D1B MUC5B SFTPB
Column: 13059_2025_3499_MOESM1_ESM.xlsx-S2-Table_S2_NanoString_GeoMx_Digital_Spatial_Profiling_DSP_Whole_Transcriptome_Atlas_WTA_SARS-CoV-2_additional_probe_set; 13059_2025_3499_MOESM1_ESM.xlsx-S2-Unnamed_1

Genes (1664): RHOBTB2 DDX6 CXCL5 PHLPP1 RHOB SLC24A3 ZBTB18 ZNF391 UQCR11 GNG14 MAP2K1 VNN2 FKBP4 PIGC RASSF2 TMEM260 HPCAL4 TBX3 RPL29 LRRC57 WNT3A FGF5 SGSM2 PPP1R15A CFAP46 DNAJA3 NSMAF GPR39 PGK1 MAGEB16 SIGLEC14 PHYH C7 MYORG CXCL2 GLB1L SNIP1 MYLK2 CTDSP2 STEAP3 LIN37 TXN TMBIM6 C8B NLRP7 MED27 SLC25A22 CXADR CNIH1 TRIM45 COX6C TBC1D8B MCL1 ADIRF GTF3C5 GPSM2 SLC38A3 ADCY5 SLC3A2 MRPS24 TBX18 HINT3 JUND WASF3 ICAM3 MRPL41 ACSL3 CD1A PROX1 PLP2 OR56A4 TIMMDC1 STRA6 LRCH3 TMEM123 SNX1 SLC22A4 TNNC1 MORF4L1 IVNS1ABP OR52I2 NUCB2 CSDE1 GRHL3 OR6P1 LSMEM2 NR1I2 TAF13 FGFR1OP2 CCDC136 MAGEA4 TRIM72 TIMM23B STAR RMP64 CCIN TTC28 GCGR SCN8A COX6B1 XAGE1A HNF4A DDX49 INSIG1 ABCA13 GJA8 RELT TSNAX HTR5A CRIPTO TTK TOMM70 FYRD1 FAM221B CRELD2 MYL11 GSDMD SINHCAF IQGAP2 GRSF1 PATJ TBC1D2 MICALL1 TMUB1 MDH1 DAAM2 SAMD5 SLC2A11 RAI1 FAAP100 KCNK10 EXOC4 TRAM1 GSK3A FGL1 RALGPS1 SLC60A1 CLASP1 PRR23C DPY30 SNX3 EPC2 DESI2 UBE2D1 ST6GALNAC4 EPHX3 ZNF417 LRRC9 SLC23A2 ELOVL7 PCSK9 HNRNPF HCFC1R1 DEFB134 SUDS3 ZFYVE1 TMBIM4 HIKESHI CLVS1 CHCHD6 EFTUD2 DHX9 BORCS8 KIAA0232 OR2T5 SLC25A3 MUC6 PIAS3 MORN2 UNG GPR162 MS4A7 ARHGAP1 GFRAL PRDM4 KIF12 NUB1 SLC6A12 RAB21 DCUN1D1 ANGPT4 MRPS10 PXMP2 AGFG2 PGBD1 TEX13D SOSTDC1 HOXD8 M1AP GGH BSND RPLP1 FYTTD1 SPRR2E TCEAL8 ARG1 EPHX2 TAX1BP3 SLC2A13 ETFA ISL2 OXSM MICAL2 GNAI2 JAK2 DTX3L MT1G MOG CHRNA3 GDF5 LEAP2 PSMD12 ANKRD46 KCNH7 AMDHD1 DAD1 ARSK TUBGCP3 ATP4B NAALAD2 GSTM1 SQLE UBXN6 TGM1 PTTG1IP ACOX1 CPHXL YWHAB FEZ1 AQP9 HOXD13 HSD3B7 CAMK2B OR6K3 SLC30A8 NUCLEOLIN TPI1 TIPE1 THOP1 C5 PPARGC1A UBE2Q1 ABT1 NPBWR1 ASS1 PRAP1 IDNK FAT3 MRPL2 PLS3 EIF2S2 TRAPPC3 CPN1 TCP1 LCN10 CARD8 RPL8 SF1 PRDM5 UBL3 SPNS2 GRIA2 SDS COX5A ITIH4 STXBP6 LPIN1 NES F10 SERGEF LYPLAL1 GNG10 ATP5MF MVD NPY1R KCNJ11 RNF111 SGK3 GSTZ1 ZNF346 OR4N2 C8orf88 KLRG1 AADACL3 APP GALNT7 PPIB EIF3E VAPB ADGRA2 PHOSPHO2 CLN8 VNN1 HPF1 CEP250 TWSG1 BLOC1S4 DLX1 VEGFA SLC37A2 MYMK EGFL8 LURAP1L SLC7A2 TNKS CYP4F12 EMID1 ZNF695 KCTD10 SMIM12 TENT5C PGCKA1 SERPINA10 HOXC12 CEP78 CCDC150 CTNNA1 NTN3 LGALS3BP TMED1 H2AC19 PPP1R42 ANKDD1B CDC42EP1 CHCHD2 ADAMTSL2 ZFAND4 UBE2G1 NHLH2 MOK KIF13A GORASP1 ARMC1 NBAS TTC36 PLPBP KRTCAP3 THAP3 CASKIN1 ATP7B ARHGEF17 KRT73 ARHGEF15 RNF216 ABO ZKSCAN4 ATF4 RPS29 DZIP1L MAGEE2 FANCA NPSR1 SNX20 LRGUK HMGCS1 PTPRM ABCD1 TGFBI GMPPB STK39 PPP2R2D GPR179 IFT88 GPRIN2 CD63 SLC8A2 RNF4 FUS PLXNB1 GEM LUC7L3 HEXB UTP4 AARS2 ALKAL1 ULK1 SMG1 GCSAM ADAMDEC1 TMPRSS13 MPDU1 PLSCR4 NUDT16 PITX3 ASCL1 CEP128 TRPM1 PRDM6 DNAJC2 ARHGAP6 FPR1 H3C2 ZXDC OR9A2 ADAMTS2 ZBTB8B SPRR2A UBE2I ELOVL2 AS3MT CNOT11 RGS9 NOTCH1 GALNS ZNF707 KRTAP19-7 DOLK MET UTP11 LCN9 H3-4 LEKR1 EIF4G2 NT5C1B SHCBP1L H2AC25 RAB2B SLF1 HNMT RNF14 ARB2A SLITRK1 HSPD1 TMEM185A DHODH RPL11 FKBP8 EVI5L MST1 TSPY1 GLUL TMX2 TFAM NDFIP2 TADA3 LNPEP ABCC11 TP53I13 SWSAP1 MSMP COL6A5 SEC61B ERAP1 SLC16A6 STARD4 SLC38A2 MAL2 FAM177B TTC17 RAPGEF3 TMEM14C NUFIP1 OXTR CHN2 GLMP NOCT TLR2 CFDP1 CSTB STAG1 RPL37 VAV2 HLF DBI CRX GLDC EFNB1 WDR36 CYP51A1 BAZ2B FCHSD2 MGP DNAJC5G SLC39A10 VENTX FMR1 TUBB4B TRAPPC3L SLC17A9 MAP1LC3B2 LGI3 SMYD3 S1PR4 KCNA3 DNAJC30 SENP3 HSD17B7 BBS12 ZNF550 LRRC3 DCD TBC1D15 TTC33 FOSL2 EPHA2 PCDH20 BMX LMAN1 CRABP1 NUP50 CDHR5 ZNF37A ATXN2 EIF4EBP3 NIFK SLPI AQP8 SPPL2A CHRNA6 SEL1L3 ATP5F1B UBTD1 PTHLH RXFP3 UGT2B15 ERAL1 CTSZ EMILIN2 MRPL34 RPL28 RPP40 KCTD12 CTSL CYTH4 ABAT SEC23A ADAM9 DPYS DDI1 ALDOA DHRS3 SNCA USHBP1 BRDT TJP1 USP49 GDF6 ABCB4 PYROXD2 AFG1L KDM5A MT1HL1 DNAJC10 SHANK2 FN1 MRGPRX4 LAMB2 SORL1 RHBDL2 KMO DENND2D EPN3 C9 TCAF1 XRCC1 TUBA3E CIDEA FBXW4 ALG8 ZNF426 ANKHD1 MICAL3 TBC1D25 MACROH2A1 GAB2 PTPRR FBP1 BBOF1 ARFGEF3 ZWINT NEIL1 MCM9 DIPK2A BAALC ARHGEF19 H4C5 MKKS C10orf62 SRRM2 C16orf89 PDGFA EEF1A2 SVIL JAKMIP3 KCNK6 JAK1 ZBTB24 OXSR1 BAG3 IER3 GNMT ITFG2 CABYR OR12D3 FOXJ3 SMIM30 HMGXB4 PAX4 BAAT PLAAT3 CNNM3 SMARCAL1 DUSP11 ILF2 KLRC3 CD109 AMY1A OTOS TREML1 MACC1 CCNY ALAS2 NUDC CCT3 ARC DPPA4 STK38 AKAP6 MSH3 ZNF7 APOL1 PRRC2B RPL35 DRG2 ACOT11 NPR1 PCOLCE BTF3 RPL15 C1RL TACR3 ITGAX ZNF134 GBP4 YWHAE NDUFB8 OSBPL11 MIF RAG1 AHR NSD1 FOXA3 SPOPL RPL34 FXYD7 GPX4 PRG4 NDRG2 SH2B1 VSIG2 TPP1 PERP ZNF121 GJA5 PRPH2 ABLIM3 SLC25A15 SDF2L1 RBP7 PANK2 EME2 MMP7 CDV3 C1orf210 TCAIM DNAJC18 SDC2 CDKN2D MPV17L GABRD CRIP1 CER1 C19orf47 USP1 WASHC1 PIGN CCDC159 SLC35G1 COL20A1 TMEM275 CMKLR2 KPNA2 LOX XCR1 LYPD5 PSMB11 MYO1C PRSS8 CIB1 HLA-E SSMEM1 NLRC4 HMCN2 NHERF2 UFSP1 SCARB1 TRIM68 NDUFA1 GATB STAT5A METRNL TMEM200A RBCK1 DDX54 VDAC2 CCDC171 TRAPPC13 LYPD4 TM4SF18 RNF182 PRPF39 DCPS MON1B ZSWIM2 DDX39A SYNJ2BP SLC22A15 RP9 CLMP INMT SPINK1 H2AC1 PSENEN FOXM1 CLEC3B ITGB6 APAF1 KLHL10 PRPS1L1 RND1 EFCAB12 PLCB2 NNT UQCRC2 AUH ANKRD22 RMND1 POLN TIMP2 GPKOW HSD17B6 PTGES3 IL17RE TFRC FGD6 FLOT1 ZBTB39 TNNT1 OR5AU1 USP5 SPHK1 FSCN1 AGT THAP1 NPM2 SPIN2B CREB3L3 DGKH TOR4A ARSA MCMDC2 TRIM8 GPR152 HSPE1 SHISA2 DEFA6 BDH1 CLDN17 NRARP ITGB7 ELAPOR1 SQSTM1 KCNMB1 PNPLA2 FDPS FBXO11 GPR151 ZNF703 DESI1 NRK CPNE3 XBP1 TP53I3 PPP2R3C RNF151 PNP CCSAP COQ4 IRGQ ECHDC2 APOM CYP4F2 NBR1 ASRGL1 ZNF573 CHRNA10 NTSR2 ATG16L2 TOE1 SLC25A32 CUL5 DNAH3 CT55 BPHL IMPDH2 ARHGAP36 PPDPFL NDUFS2 GLDN REXO2 KCNK1 RIN1 B2M CERS2 TMEM169 RNFT1 ERGIC3 CFHR4 XYLT1 SPAG5 TMEM86A LY6E SLC6A13 A2M ERO1A RASSF5 ACADM H3C12 RNF185 NPLOC4 IGF2BP2 CYCS TLCD3B UBXN4 CRYGD IGFBP3 COL1A2 SERPINB1 SFMBT1 AGRP ZNF486 ELP1 NAGS FADS6 MYOCD DDC GLI4 SNAPC1 MSMO1 METTL21C TPSAB1 LAMP2 OR1S1 ANXA3 TIMP1 EHD2 SNAP23 CENPB CATSPERH MIEN1 FBXL15 ACSL4 CYP8B1 DEFB107A NR6A1 GOT1L1 LYPD1 LZIC SPANXN3 ODAPH ARK2C IL15 NUMBL CDADC1 CYP4A22 CLPTM1L AHSP NDUFB5 CLDN2 RBM47 CDC42SE2 GOLM2 CLRN1 GLIPR2 TMPRSS9 METAP2 MND1 SRPRA KRTCAP2 MRPL21 PIGB TSKS SLC23A3 CD24 SESTD1 SPACA1 MRPL33 SLCO1B3 CSGALNACT1 CTSD SAMM50 SPRN H4C13 VPS25 MTHFSD KLF2 KRTAP5-9 VAT1L RARRES2 RS1 FXYD6 CHMP1B DENND2C IL36A SORCS2 VMAC OR2B11 CUL3 SEC24A BRI3 OR4N5 FLG PSG6 SBDS ALOX12B SNX21 FOSL1 CHMP2A ZBTB40 GSTM3 HCCS PADI2 SPPL2B CEP19 ATP9B TIAM1 LEPR RUFY4 RPL18 LSS TRIM35 SPATA4 CCDC91 HSD17B13 COPA SLC25A25 CIBAR2 PLCH2 TBATA ZNF502 RIC3 KBTBD11 KIZ ADO OPTC ERICH5 CEACAM21 UBE2NL AMOTL1 NOTCH4 ALMS1 MIF4GD MPZL3 MED12 MT1A SAXO4 FAM167B ACACB NPHP3 SPIRE1 H6PD SLC22A14 OR9K2 NIPAL3 PDLIM3 ZFP90 CYP2A6 CYP2B6 HSPA4 ATP6V1B1 ARAP1 ADAM30 CEMIP2 PNLIPRP2 ARHGAP39 ZNF454 TRIM36 TMEM170B ZNF705A ATP6V0D1 FDFT1 MBNL2 SMIM31 TSLIG3A KITLG B4GALNT4 HSP90AA1 CYP26C1 RBM20 OR2B2 FASLG MTBP POLR1B ANTKMT EMC3 ADGB DUSP1 PIP5KL1 SLC13A3 YAF2 HPX TUBA3D HSPA1B CST8 GID4 DDX47 OR2T10 OR52B6 TANK RESP18 COX4I1 PHF1 TNRC6C HMGCS2 AADACL4 GTF3C6 RPL17 ERG28 CATSPERZ CISH TMEM176A PRSS48 AIMP2 ECHDC1 SERP2 HSPB1 RANBP10 BBS1 P4HA2 MRC1 SERINC2 PTGR1 ZFP36 GLS2 PLIN2 TNFRSF13B EIF2B4 MTERF4 CRB3 NOP10 SAYSD1 SLC25A41 KRT15 GAMT OPRD1 CENPF GPR22 GRAMD2A IL22RA1 ENPEP DNA2 DDX5 EDF1 EIF6 HNRNPCL1 DDX3X CP ZNF302 CDC37 PAM16 SMIM19 NEDD9 CRP DES ATP11B PPP1R3E NALF1 MS4A5 KIF2A CKMT2 LRTM3 MFSD6 CLEC1A GPR142 TUBB8 HSPA4L SF3A2 HOXA4 TP53 OSTM1 MGLL HSPA2 CYB5R3 APOE SEC14L4 MYLK LDAF1 BEST4 TMEM168 DIP2B PCDH18 TM4SF1 PRPF40A SCN4A ZFR TK1 SLC30A1 PPP2R1B YIPF5 ZRANB3 KRT8 TTC3 WDR64 MYADML2 ZNF658 POU2F1 RPL10L SEC14L6 HERC5 HSPA8 GRIFIN NBDY TBC1D2B MTNAP1 DEFB110 C10orf90 CHAF1B RAB40C PXDN CLDN15 MT1M HAUS5 SSPN TEX14 ZCRB1 PTP4A1 UHMK1 TRAPPC11 NEMF KCNMB3 TMEM250 SMYD2 ANKAR SCAP RPS28 COXFA4L2 NUDT17 STK32C CYP2F1 PTPDC1 TRIM67 RNF103 ATP1B3 PROC CD5L IPO13 HEPH LITAF IMPA2 MORN5 SNTA1 FAM13A CIAO2B HADHB MECOM ARHGAP35 KATNBL1 F9 CNNM2 RPS19 TRMT1 H3C4 KRT18 TRAPPC2 TEKTIP1 COG4 CARNS1 MYO1G FOXL2 LIMD1 PLEKHM3 SRSF4 PCSK5 UBE4A SNX32 DCXR ZBTB41 NMUR1 ID2 SERINC4 MGAT5 H2AC7 CCNG2 SLC17A1 OSBP2 TMC3 KRTAP27-1 PGD KCNJ12 FAM187B DYNLL1 RPS27 ATP1B2 CSRNP1 GMPPA HHIP EIF1B NDUFC1 SP2 HKDC1 CPB2 RSPO3 RRN3 HSP90AB1 RPS27L AADAC HCFC2 GPRASP3 IKBIP NUDT8 CDKN1B SERTAD4 CD68 DMWD ATP5F1D KL TGM2 CRLF1 PRG3 MC1R ENTREP2 SREBF2 ZDHHC2 TAGLN2 HDAC5 FOS DECR2 EXOC2 COQ8A GBF1 RIMS1 ANGPTL6 CALN1 KCNAB3 PAX7 B3GALT5 UBL7 MAP6D1 RPS21 CXCL14 CPA4 SERPINH1 ZBTB7B ENO2 TP53TG3 ZNF441 ESRRG CRYGN SLC50A1 CRY1 OR14I1 RGL2 POTEE CCDC57 TTLL8 S100A10 ERH ACTN2 COPS6 STX17 PDE2A DKK4 TMT1B NUTM2A FAM117B SELL POLR2G ATP8B2 TBX2 PMS2 DNAJB1 ZBTB10 BGLAP APOA4 DCAF11 PPP1R15B LRRC52 TOMM6 AP1AR IL36RN TAT OR9Q1 CRNKL1 MYO10 WBP2 DIO2 PSTK EPN1 MRFAP1 RPL37A TRPM4 MEIOSIN ACOX3 HMGB2 MSN GCLC ASPG PNN IGSF23 IL20 COL4A3 GREM1 PCNX4 C17orf67 GPRASP2 S100Z BBS7 CC2D2B POR PRPF38B CES3 ZNF804A UIMC1 C9orf152 MID1IP1 KLF11 ZFP3 SNRNP70 TRIM5 RNF7 CYP26A1 TCHHL1 CCL1 OTUB1 OR10D3 PCMTD1 CDH2 RTCB OR5T3 ENOPH1 CDY2B RTF1 PCSK1 KCNS3 SH2D5 SLC22A13 ZBTB38 KRTAP8-1 JUN SLC27A2 CD80 SELENOT GTF2IRD1 WDR73 RAB7A ITGA5 OR6C76 ZNF92 TUT4 TAF1B CPA2 LIG4 GCSH CD151 KCNMB4 COQ6 OPTN TMSB15A LONP1 FAM25A MTX1 CCR2 WIPF3 DRC4 ABHD17B MINDY2 GPR141 LRRC17 RBM8A C5orf58 PRR23D2 ZNF132 ZFYVE27 PDXP MAFK SNAI3 TOMM40 UBE2L3 LRRC72 ASB7 NPM1 PCGF5 SIGMAR1 LDHA CAMTA2 GRID2 ATF1 RPS20 KCNE2 KLF15 ADAMTS7 STPG3 RUSF1 ATP2C2 PSORS1C2 ACY1 ZSWIM7 BTBD10 EHD1 HSD17B1 UPB1 CMTM3 DCAF17 PPP2CB PGRMC2 ANGPTL1 DPPA3 TRIP10 AIMP1 OR2H1 ZNF821 ZFP62 DYNLT4 PTPN23 ADORA2B SLC22A25 HAPLN3 SLC25A18 GMPS TMEM106B KMT5B SLC11A2 COPB1 GNA13 PTCD1 HMGCR YARS2 CARMIL3 BLOC1S1 PRR16 SORD KIF9 SPIC C15orf40 ATP5F1C SOX8 TYROBP PTPN13 GABRB1 MCTP1 CNTN1 TNMD NKAPL SHISA5 SLC12A2 ACE SLC38A10 PHB2 KRT35 ZBTB43 FAIM GDPD5 SOD2 TRAF2 SFT2D2 TNPO3 FFAR4 SULT1A2 FXYD2 DLAT EQTN MIA2 MAP6 LRRC40 PFDN6 BCLAF1 ERV3-1 HSPA6 TAOK2 RIDA MOSMO NAPA SOD3 ZNF197 SLC22A1 CTSB ZNF8 CD14 LCE3D TSKU KCNQ1 DPP4 DYNC1LI1 PRNP KANSL1L GABRA4 QTRT1 EPHA4 DAPP1 ZKSCAN5 ANP32D MSH5 XKRX HAL YWHAG STIM2 SLC66A2 EGR1 MIS18BP1 CSF3R CEBPD PLA2G2A ZBTB26 B3GAT3 CKS1B PPP3R2 APOA1 FGFR3 HGF TVP23A GDI1 SDHD HTRA4 RXRA COX8A AMN CACYBP PNPLA3 GYPB CYP2W1 KCNA2 BTG1 PHF5A ZNF571 GRAP2 HSPH1 CLDN19 MCUR1 KDF1 ALDOB ADGRA3 ZNF880 TAF7 HSF1 AK1 GNAZ HSF5 SLC11A1 CTSK SUPT7L EBP SCAND1 BCAN NDRG1 AVPR2 SHTN1 IDI1 POP1 MRPS22 SLC22A7 ZNF382 IRAK3 MYO1H ZNF780A SMC4 MPG COMMD3 SIVA1 TBXT HSPA1A SLC38A4 LAMTOR1 FURIN EZH1 PKD1L2 LCE3E SLC1A6 LPCAT3 ZC3HAV1 SLC26A3 CETN3 LAMP1 PLA2G2D CAST FGFBP3 CLEC6A AURKB AQP6 CELA3B TBK1 MAPK6 DPM1 TSPAN19 HPD FCGR1A IFNGR1 WNT2B EPPK1 GUCA1C KMT2E MARCKS PPDPF RND3 PAAF1 WNT1 RFXAP TRUB2 LAMC3 NEDD1 PPID TUBB2A TMEM106A ASPH PTPN6 CERCAM MAP3K4 CEP192 ARHGAP23 PPARA EGR3 DHX36 HLX POLR2F GPA33 RFPL1 SUMF1 MYH9 SETSIP TNFRSF10B LRRTM4 HDHD3 ZPBP DDIT3 GBA3 CCZ1 TMPRSS15 MAGEL2 SZRD1 CASP6 KDSR EDDM13 RAC2 MSLN BMP3 BPIFB6 IGF1 PDZD2 TP53INP2 NDUFB2 ME2 NCOA3 LAMB3 CLSPN GANC DSP PPP3CA WSCD1 PDGFRA RSPRY1 THSD4 C6orf15 EPDR1 PAH MTSS2
Column: 13059_2025_3499_MOESM1_ESM.xlsx-S3-Markers-Table_S3_Significant_genes_and_pathways_following_the_zonation_gradient_in_the_GeoMx_DSP_WTA_data

Genes (253): PJA1 TMEM250 LIPH HMCN2 ACSL3 STT3B CDH1 EXT1 C15orf62 TENT2 HTATSF1 AQP6 MAGEB16 NAA30 AS3MT FBXO34 HIVEP1 GLO1 PABIR3 ATP6V1B1 ICAM4 GTF2B TMEM106C FAM181B CCSAP NEIL1 PLEKHM3 PVALB VHL ATP2A3 TMEM275 EPHX3 GEN1 NAV2 TUT4 PDLIM3 KCNJ16 DGKH BEGAIN TMA16 FAM221B CCIN ZCRB1 TBKBP1 EEPD1 B3GNT3 ARSA REXO4 MTX1 LANCL1 OR5H2 RSPH10B2 FOXRED1 C17orf67 CDCP1 TTC9C SPEM1 ST7L FAM180A VRK2 EDDM13 ARSK CILP MBOAT2 HERC5 KIAA1143 RBM44 KCNJ4 RGS19 LRRC39 GPANK1 IFNA13 RAB24 JPH2 STARD8 GABRQ ANAPC13 POLR3A TRIM68 KRTAP4-2 IKZF4 DHX35 SSH3 OR10X1 SPTBN4 TM4SF18 STPG3 E2F3 MIF MYLK2 ZNF230 TTC33 GPRIN2 DNAI1 MNX1 SFT2D2 METAP1 MCTP1 TSGA10IP ABHD16B OR52I2 OVOL1 GDPD5 CCER1 PARP11 GRAMD2A GDA DPM1 DLG3 PKHD1L1 TPD52L3 DEFB134 HSD3B2 TIGIT AIMP1 HOXD1 IL36A BCAN CLDN19 DPPA4 WFDC13 ZBTB20 ETFB ADCY5 TTN MYO1C HTR5A MSLN COMMD3 CUL3 SELENOK BMX DET1 ZNF696 GREM1 MGAT5 CORO6 USP12 NRBF2 CYP4F2 CNTD1 TTC17 ASTL ACSM1 FSCB LRGUK DCDC2C ZC3H14 GMNN CNBD1 PSMB11 UBE2U TUBA3C C9orf152 CADM4 CTCF GYPB PDZRN4 GPRC6A KCNS3 KLLN HCN4 NAA16 MAP3K1 TWSG1 IMMT MMP7 TMEM260 OR52B4 ZNF280B MCM9 SELE PTHLH BMF STK39 TRANK1 ACSL6 COX4I1 CENPF ERICH3 MYL11 PTAFR IFNA2 ZBTB41 EPOP RAG1 COX7A2L STXBP5L NEK2 GNB2 EZH1 ANGPTL6 M1AP OR5L2 NIBAN3 ZFAND5 INIP FBP1 ABCA4 DCAF17 TOP1MT MACC1 FAM171A2 GBP4 IMPA2 NUP93 OR5T2 BRCA1 PEX11G CCDC177 RALGDS CCL25 CKMT2 CSRNP1 PATJ TIAM1 GGH MDFIC MRPS33 FTHL17 MIF4GD BLOC1S5 WDCP MRPL34 P2RY8 EIF4G2 CCNG2 ERI3 PRIMA1 MROH9 SEMA3E OR4C16 KIZ LYPD4 ALDH5A1 C16orf89 CDC50A ENO2 C15orf40 DHX9 PATE3 LRP6 GOLGA2 SMYD2 CDH7 C12orf42 TNRC18 TOMM22 IKZF1 PIGG FSTL5 SELL GRM5
Column: 13059_2025_3499_MOESM1_ESM.xlsx-S4-Zone1_Markers-Table_S4_Differentially_expressed_genes_and_pathways_for_each_region_of_interest_in_the_GeoMx_DSP_WTA_data

Genes (62): BLMH PGR CDNF S100A3 KRT71 OR56A5 SLC25A29 GP2 NMRK1 SPAG7 SNX8 MR1 HRAS ADM5 CNDP1 CABP7 RCVRN FAM222A SEMA4B LPAR2 KCNK6 NHLRC2 PNLIP XKR8 KREMEN2 HOXB9 FNBP4 PLEKHG1 CACNA1S EPB42 SLC35D3 NOX1 NR4A2 CDK2AP1 FUT5 PAPSS1 FAM50B SLC66A1 BPY2 TEX12 MYL3 CRLF2 PCGF6 PNLDC1 SLC13A4 MSL2 GBX1 USH1G VIPR1 GKN1 CCDC22 EDC3 SLC2A8 MYBBP1A GTF2A2 NNAT LGALS8 SPDEF PNPLA7 MARCHF8 MAP3K10 LGR4
Column: 13059_2025_3499_MOESM1_ESM.xlsx-S4-Zone2_Markers-Table_S4_Differentially_expressed_genes_and_pathways_for_each_region_of_interest_in_the_GeoMx_DSP_WTA_data

Genes (294): CKMT2 BGLAP SCGB1D2 SAMD8 ULK1 ANKHD1 RGS14 CDR2L TDRD15 UTRN ABHD13 UBE2E3 OPN5 THAP3 HSPE1 CCDC17 USP6 LCT SPEF2 RNF151 HAPLN3 MUC1 MMP13 MIF KCNA2 TAS2R45 RTL5 REPIN1 NSDHL NUDT4 CLN3 ALOX12B ZNF202 SLC25A41 DNAJB1 APOA4 XPO4 MIEN1 FANCG NTSR2 ETNPPL NPC1 EGR1 BRF1 IL22 CDCA2 ZNF358 HSD17B13 AAR2 CGAS GMPR2 TYROBP CDY2B BTBD2 FDFT1 GPR142 PXDN MOSMO CEACAM21 S100A4 TGM3 CCNG1 JADE2 KCTD8 TUT7 PRDM5 ABT1 HNMT PLEKHA2 TBC1D8B PLEKHS1 OAZ2 AMY1A ANKRD50 JCHAIN A2M MREG SCRT2 HSPD1 TSC2 RNF138 ITM2A CPA2 IFNK WDR3 CEP192 ADGRE5 ZNF718 RLF PRKCG OR4N5 ARHGEF17 ZBTB3 MAOB CLDN2 MRPS12 SNX1 SORD UBE2Q1 ATP5MGL PCSK1 PI4K2B SLC13A3 GPKOW MYOG BTBD16 VSIR ADGRD1 FRMD1 TNFRSF10B KHNYN CFAP20DC WNT2B SMN1 FAM216B PLA2G2D ARSG TEX46 GNG7 PAPLN WBP1 ATG16L2 KLHDC1 HMGB2 CRABP1 RAB3A B3GALT5 OR51T1 MYO10 MON1A GOT1L1 KICS2 CD180 ZNF670 C8orf88 VLDLR MAP7D1 PRM3 SERTAD4 TAS2R39 LCE3D MMD2 FAM78B TAS1R3 OR8U9 OR4D6 FOXR2 ITGA4 TTC28 ZNF778 RAPGEFL1 RD3L NDST3 JUN TPI1 SCNN1A SLPI GLS2 IDI1 CMKLR2 GAB3 GDF1 TTC9 MRGPRX1 NARF RSPH1 MAFK GABRA3 GRK7 TRIM35 CYP51A1 GLI3 SLAMF1 ITK RPS4Y2 ZNF585B DNAJC30 MCL1 CEMIP2 DKK4 OR52N2 KCNJ12 ACSL4 EXOC3L1 HOXA9 RAI2 SAP25 PRR3 MRPL21 KRTAP27-1 LRRC4B RRM2 RUNX3 RNF187 OR51B6 AASDHPPT NTS FAM187B NAIP OIP5 FOXA3 OXSR1 MCAT MUC15 CREB3L1 HSD3B7 CEP78 MMP17 NOL4 RPGRIP1 PLCB2 DEPDC1 GALNT16 BAG3 LAMA3 H4C5 UNG TFAM LCE4A PRAMEF12 SNX3 HYCC1 BRF2 ILF3 DLX1 ITGB3BP METTL27 AVP UGT8 COA4 BIRC5 LGALS9C LUC7L3 ZFR HOXD3 VMA21 SDS APOC2 TREML1 PPIB GMPPA MAP9 CDHR5 RFC5 SERPINB11 FFAR4 NEGR1 DUSP29 DOLK SPMIP6 GLB1L TBX5 PTP4A1 STON2 MAP2K6 BEX3 GPRC5D SLAMF7 APOL1 CLDN4 NDUFA5 HIF3A FBLN5 SMCHD1 GGN ARHGDIB POSTN SLCO1B3 EXOC2 IKZF2 CYP2U1 RASSF1 ANXA10 FDPS UGDH HSD17B7 OR2B11 STING1 TDRD9 KPNA2 REV1 RBM34 PITPNM3 ARL5B MS4A6E CAMTA1 OTUD7B ACER1 MICOS13 PPP1R3E HAL ADAMTSL2 C19orf47 SMARCAL1
Column: 13059_2025_3499_MOESM1_ESM.xlsx-S4-Zon3_Markers-Table_S4_Differentially_expressed_genes_and_pathways_for_each_region_of_interest_in_the_GeoMx_DSP_WTA_data

Paper: PMC11907808
